Paper: PMC6945015
Gene lists read by software from the paper's tables and supplementary files (Rummagene). Names were converted to human gene symbols, whatever the organism studied; row order is not kept.

Column: 57.nxml--Unnamed_3
Caption: Berkeley. Sources and stock numbers of the various RNAi lines used are listed in **Table 1**  List of Drosophila phosphoinositide signaling genes used for the screen and a summary of the results. Gene names along with their FBgn numbers, CG numbers and closest human orthologs are listed. For each of these genes, the various VDRC and TRiP RNAi lines used and the phenotypes observed with each are reported. In the CoinFLP mosaic analysis, the severity of the phenotype is represented by ‘+’, with ‘+++’ being the most severe (wherein the knockdown clones are completely absent) and ‘+’ being the mildest. The positive hits are represented by bold textClosest human orthologsPI4K2API4KAPI4KBPIP5K1APIP4K2BPIKFYVEPIK3CDPIK3C2APIK3C3PIK3R3MTMR2MTMR4MTMR7/8MTMR9PTENPIP4P1INPP4ASACM1LFIG4INPP5BSYNJ1INPP5EINPP5FCDIPT (PIS)PLCB1PLCB4PITPNM2PITPNC1PLCG1CDS1/2
Genes (27): FIG4, INPP4A, INPP5B, INPP5E, INPP5F, MTMR2, MTMR4, MTMR9, PI4K2A, PI4KA, PI4KB, PIK3C2A, PIK3C3, PIK3CD, PIK3R3, PIKFYVE, PIP4K2B, PIP4P1, PIP5K1A, PITPNC1, PITPNM2, PLCB1, PLCB4, PLCG1, PTEN, SACM1L, SYNJ1
